Gene lists read by software from the paper's tables and supplementary files (Rummagene). Names were converted to human gene symbols, whatever the organism studied; row order is not kept.

Genes (7): COMT HSP90AA1 CAV1 MTOR ALDH2 HSPA1A IGF2R
Column: 41598_2023_29778_MOESM5_ESM.xls-Sheet1-Table_S8_The_protein-protein_interactions_PPIs_between_seven_human_genes_and_viruses_All_PPIs_were_obtained_from_HVIDB_database; 41598_2023_Article_29778.nxml--Gene
Caption: based on protein–protein interactions (PPIs) between viral and human proteins (Fig. 5 and Table **S8**)  Supplementary Information 5

Paper: PMC10071237
